Paper: PMC7113505
Gene lists read by software from the paper's tables and supplementary files (Rummagene). Names were converted to human gene symbols, whatever the organism studied; row order is not kept.

Column: JCSM-11-452-s001.docx-5-GeneName
Caption: used to measure the quantity, purity, and integrity of the RNA (Supporting Information, Table **S1**)  Table S1. RNA quality and PCR efficiency for all samples. Table S2. miRCURY LNA miRNA PCR assay primers Table S3. Tumor stage and site of metastasis. Table S4. Clinical and demographic data of NSCC patients with cachexia and controls subjected to TaqMan® miRNA array Table S5. significantly differentially expressed miRNAs in cachectic NSCLC patients compared to healthy controls. Table S6. Genes significantly targeted by the differentially expressed miRNAs Table S7a. MiRNA‐gene interactions included in the network. Table S7b Pathway‐gene interactions included in the network. Table S8. Pathways significantly targeted by the differentially expressed miRNAs  Click here for additional data file
Genes (158): RASGRF1 LGALS3 ELAVL1 CDX2 PAX6 EI24 DCBLD2 OIP5 MMP9 TGFB1 IL11 CPT1A OXTR NF1 ATF6 YAP1 RAB1A KDM5B DAPK2 MIF PEBP4 FOXO1 CTNNB1 TGFBR2 ABCG2 BAX YES1 HNRNPK HIF1A EGR2 RUNX1 PBRM1 PPM1D SMAD3 CCNE2 IL6R BID ABCB1 ALCAM TMED7 ROCK2 RSU1 SMAD4 MAT1A CCNE1 SOCS6 BCL2 RAB5A PLAG1 EIF4A1 ELF2 NOS3 PHF10 NTRK3 CAB39 CDK6 TCEAL1 TSC1 GADD45A MAP2K1 AKT1 ANG RAB14 FOXN1 CCN2 STAT3 NR4A3 FHIP2B LIN28A MET PURA KIF23 CPNE3 SPI1 CDC14A TRIM14 ZEB1 RAP1B MAP3K8 CDKN1A CDK4 KDR BBC3 RHOA NFIA BMPR1A TNIP1 CHEK1 PTK2B HNF1A INSR MYB FXN CCND1 FRAT1 FUT2 CUL2 UGT2B17 CCND3 MTSS1 GAB1 CCNF FGB ANLN SMAD7 SIAH1 TIMP1 DICER1 SMAD2 DENND2D FOXM1 IL6 MAPK1 SMURF1 PTK2 STAT1 TGIF1 WEE1 AXIN2 CKB PPARGC1A FGFR1 IGF1 SOCS2 IKBKB PARD3 RECK HDAC1 MGMT DLC1 IFNG MAP3K1 RDX SOCS3 ROCK1 SOX2 FASN SLC40A1 PTEN MYC PTGR1 TRIM29 FOXF2 VEGFA NOTCH3 SMO TBR1 PTCH1 NFYB ADAM10 MMP2 STAG2 SRF MAPK3 CDC25A ESR1 NLK CDKN2D

Column: JCSM-11-452-s001.docx-6-Genes
Genes (55): MET HIF1A IKBKB FASN BID GAB1 TGFBR2 MYC STAT1 KDR PTEN SRF BCL2 AKT1 ROCK2 VEGFA STAT3 BAX CAB39 PPARGC1A FOXO1 MAPK1 RHOA CCND1 TGFB1 SMURF1 RAB14 CPT1A ZEB1 MAPK3 SMAD3 RAB5A SPI1 CDKN1A MAP2K1 HDAC1 PTK2 IGF1 SMAD4 NLK IL6R CDK4 ELAVL1 TGIF1 NOS3 BMPR1A CTNNB1 MAP3K8 INSR FGFR1 SMAD7 SMAD2 TIMP1 CCND3 TSC1

Column: JCSM-11-452-s001.docx-7-Genes
Genes (56): CAB39 RAB14 CCND3 INSR SMAD2 TGFB1 SMURF1 IL6R PTK2 KDR VEGFA IGF1 BID TIMP1 SRF AKT1 TGFBR2 SMAD3 ZEB1 MAPK3 MAP2K1 PTEN MAPK1 MET STAT3 IKBKB CDK4 SMAD7 BCL2 BAX STAT1 CDKN1A YAP1 MYC CCND1 RHOA HDAC1 SMAD4 ELAVL1 FGFR1 NOS3 RAB5A TSC1 SPI1 ROCK2 BMPR1A MAP3K8 TGIF1 NLK FOXO1 FASN CPT1A HIF1A CTNNB1 GAB1 PPARGC1A
